Gene lists read by software from the paper's tables and supplementary files (Rummagene). Names were converted to human gene symbols, whatever the organism studied; row order is not kept.

Genes (11): ATP5PF F10 F11 F12 F2 F3 F5 F7 F8 F9 MAMLD1
Column: main.pdf-2-Sl_No; main.nxml--Sl_No; main.nxml--Sl_no
Caption: Formulation of 19 benchmark functionsUnimodal Benchmark FunctionsF1F2F3F4F5F6F7Multimodal Benchmark FunctionsF8F9F10F11F12F13F14F15F16F17F18F19

Paper: PMC10163947
